Paper: PMC7171311
Source: Rummagene, which extracts columns of genes from supplementary tables. Genes are given as human symbols even where the study used another organism, and not in the table's order.

Column: JCMM-24-4001.nxml--Target_gene
Caption: RNeasy RNA isolation kit (QIAGEN). First‐strand cDNA samples were synthesized from the total RNA (**1**)  Primers used for the qRT‐PCR analysisBHLHE41CLDN1CLDN4SNAI1SNAI2CDH2VIMCDH1RNA18S
Genes (8): SNAI2 VIM SNAI1 CDH2 BHLHE41 CLDN4 CLDN1 CDH1
